Paper: PMC12205313
Gene lists read by software from the paper's tables and supplementary files (Rummagene). Names were converted to human gene symbols, whatever the organism studied; row order is not kept.

Column: mmc2.xlsx-TableS1-Symbol
Genes (50): MYOF AHNAK PLAU CCND1 RAB27B SYT4 CHGA KIF5C IFITM3 CRMP1 TLCD3B PTGES TMSB15A ITGB4 S100A10 EMP1 S100A16 CHGB ASCL1 SLC16A5 CAV2 ANXA1 YAP1 KIF1A TFF3 IFITM2 SYN1 ARHGDIB TGFBI PROX1 RTN1 SYT11 SH3GL2 CCN1 RUNDC3A TMSB15B INSM1 BEX1 TAGLN3 EPHA2 NKX2-1 SCG3 SYP TACSTD2 ABCC3 MYT1 CELF3 TGFBR2 LGALS3 CAV1

Column: mmc2.xlsx-TableS2-Gene
Genes (283): DLL3 PHYHIPL KCNH6 CCDC15 ACTL6B DUSP12 FGA MAGED4B NOTCH2NLA METTL4 SYP IGFBP1 NPBWR1 GABRA1 RTL5 DPYSL3 KCNE4 NPAS4 PTF1A CEACAM20 AHNAK RUNDC3A DGKB RUNX2 ABCB1 KCNA1 CNTLN SNCAIP ADCYAP1 GRM8 CLEC6A FAM178B SEZ6 ITGA9 UBR7 CTXN2 SYN1 MARCHF4 PCSK2 CTSA SLC35G2 TAGLN3 DDC BCL3 RTBDN NEXMIF MAST1 KRTAP2-1 ANG ELAVL4 IHH DNAJC6 SNAP25 CACNA1A CHP1 DLGAP3 SNAP23 EXTL3 MAPK8IP1 KRTAP1-3 TNFRSF1A KLF1 SHROOM2 ICA1L OTULINL RAB3B RRS1 CELF4 KIAA1549L AKR7A3 SYT4 SEZ6L SPINK1 SLF1 CDKN2C PHEX GUCA2A SLC36A4 GRIK3 APOC3 DUSP26 SEC11C CALCA RYR3 COX7B2 CNTNAP2 FZD8 KISS1 ZDHHC22 SLC6A20 TMEM151B AKR1C4 IL4I1 ASPDH BCS1L APOL3 SLC33A2 HGD ABCC8 DCX SOX1 PHF21B KCNH5 NELL1 VANGL2 TLCD3B EPHB1 CTAG2 YBX3 PSIP1 ODR4 CDH16 GAD2 STARD10 ACYP1 SLC39A5 UNC79 BEX1 MOAP1 EFNA4 LHX2 WARS1 CADPS SLC6A17 FGB ST6GALNAC4 SLC71A2 LAMB4 MYT1L FGL1 AMBP HSF2 SCGN CTSB A1CF RAB9B SERPINF2 PCSK1 TTR TIAM1 SLC2A10 DTX4 PLEKHN1 FPR1 ANGPTL3 ATCAY GDAP1 F2 ANXA13 GBP4 TNFRSF10B RGS7 NRSN1 COTL1 CDK19 GUCY2C AIF1L KCNC1 ZNF836 CDH7 ITGB4 FAH SMPD3 NPPA TMEM145 CCDC177 ARSL CEP41 CCDC102A ATP6V1G2 INSM1 ITGB2 RFX6 TMEM121B GUCA2B GJD3 RGS17 METTL18 SMAD9 TLR4 C1QL3 GRP ZCCHC8 INA XKR7 CHST11 LYPD1 TRIM9 AQP7 PLS1 PDCD1LG2 NABP1 TM4SF5 SLC7A14 WDR73 SFXN4 SCG3 TMEM151A TM4SF4 NOP16 MRPL46 ST8SIA5 SLC26A2 ELAVL3 GC ANKS4B GOLGA6L10 RIPPLY2 GDAP1L1 CHGA KCNH7 NGB GRM2 PROC CPE TUBA1A ANXA4 UNC80 CAMK2N2 CNN2 ESRRA MPPED1 ACTL9 HNF1A ASCL1 HOXC8 LYPD5 CDK5R1 NEFM GPRIN1 NR0B2 BRSK2 PCDHGC4 VEZF1 TRPM6 MGAT5B KIF12 AGBL4 PTPRN EFHD2 CDK5R2 LYPLAL1 CELF3 HCN4 MUC13 TCERG1L RXFP3 SDK2 NDUFB9 STK32A GPR6 PDZD4 SRRM4 HNF4A MLKL CHD5 EPM2A ISL1 SLC2A9 SLITRK3 CHRM4 SH3GL2 TRADD RNF149 TOX ZMAT4 RHOBTB3 TMED6 ZNF74 NSG2 CTAG1B PTGES2 SERTM1 CDC42EP1 ANXA1 KIF1C UNC5A CAMK1D GNAO1 POGLUT3 NMUR2 AJUBA CDKN2D

Column: mmc2.xlsx-TableS4-Gene
Genes (481): EPHB1 PCSK1 MMP10 SLC35D3 DIRAS3 PPP2R2B SCG3 NKX2-2 UPK1B KCNJ15 RNF128 PROM2 SERPINB2 SOX2 PROX1 PCP4 MPPED2 COCH CYP4X1 FGFBP1 KRT7 FGFBP2 COL10A1 TSPAN8 MSLN FST PCSK1N LGSN CLCA2 ANXA3 CFI NMU BPIFB1 IGFBPL1 FGB SOWAHA CLDN18 PCSK2 SCIN CYP2B6 ADH1C VIL1 PTHLH PON3 TMEM45B SST MRAP2 INA GBP6 NTS KYNU FGA SLPI SHISA2 MMP7 CXCL9 ELAVL3 STMN2 CLDN10 SORBS2 NRCAM GJB6 ARSL CST1 ZNF750 KRT23 SPP1 PROM1 CCL20 HEPACAM2 CEACAM5 C3 FOXA2 NUF2 TP63 CPA3 DPP4 PARM1 CALCA KRT16 MAGEA1 SPRR1B DDX3Y TMSB15A PON1 CCL19 SFTA2 TFAP2A SPRR2A CRLF1 SERPINB13 KRT15 COL4A6 LY6D FAM3B SSTR1 IGF2BP2 TESC LAMP3 BEX5 LMO3 FREM2 FGL1 DLX5 HES6 NCAM1 AQP4 LRRK2 ZIC2 CPB2 ST18 PRAME E2F7 AKR1C2 SERPINB3 S100A8 CAMK2B MAP2 SCN3A DLX1 LONRF2 ASPM P3H2 TOP2A NDNF LAMC2 AKR1B10 TMPRSS11E SCNN1A INAVA RAB3B CXCL2 RNF182 IL36G DSG3 PRLR CA12 MZB1 KRT6C AREG TKTL1 SMAD9 HLA-DRB4 A1CF PGC GSTT1 UCHL1 RHCG PPP1R14C AGT KRTDAP RFX6 PKIB CXCL11 ELAVL2 RIMS2 INSM1 KRT5 SUSD2 NAPSA KLK12 COL4A5 PDK4 IL1R2 TTK DCX KRT19 GRP NOVA1 SYT1 MSMB CALB1 SCG5 DNER KRT6B KLK10 DNAJC12 PDZK1IP1 LY6H BPIFA1 LGR5 CALML5 GKN2 TUBB2B HLA-DQB1 NPTX2 CYP4B1 CSTA DLX2 FOXG1 IL20RB SLITRK6 GAL PPM1E OTP F5 HSD17B6 IL1RN CP SERPINB5 LCN2 WIF1 SYT4 ADAMDEC1 NOL4 DEFB1 CYP4F11 PPP1R9A SH3GL2 EREG BNC1 SCN7A LAMA3 SFTPA2 FZD10 CXCL1 ABAT COL4A3 OLFM1 PIGR CDKN2A CFB IRX2 DNALI1 ST6GALNAC1 RIMBP2 S100A9 IGLL5 FAM110C RDH12 RGS17 PNMA2 PMAIP1 GABRP VTN ASCL1 SDR16C5 KIF5C TMEM163 SLC34A2 HOXA10 MS4A8 TMPRSS4 RELN FDCSP UBD C4BPA CXCL6 GAS2 TMC5 CGA AHNAK2 TCIM POU2AF1 MAGEA4 KIT PCDHB5 SELENBP1 HS6ST2 SLC7A11 SCGB3A2 BEX1 CLIC6 ULBP2 CPM CXCL5 SCGB1A1 S100A2 CHGA CLGN APOH TMED6 HPGD HAS3 PLA2G4A CDH2 RTN1 AKR1C1 HP PEG10 SOX1 TM4SF4 SLC4A4 KLHL13 AOC1 NR0B1 ELAPOR1 SCG2 EYA2 CXCL17 PCK1 GPR15LG GC FGG PENK NEXMIF STEAP4 SFTPB FXYD3 SFN CNTN3 SFRP2 SLAMF7 NEFM SFRP1 RAB27B ICAM1 DSC2 MAP7D2 PAEP TFF3 UGT8 AZGP1 VSNL1 SERPINB4 PI3 CAPN8 ELAVL4 IRX1 RPS4Y1 SOX11 PPP2R2C AADAC MUC4 CXCL10 LPL DHRS2 HORMAD1 SOSTDC1 CD109 DACH1 CT83 ADH7 CDCA7 TREM1 DKK1 SLC6A14 DAPL1 GSTA1 ITGB8 NQO1 GNG4 IRS4 SCGB2A1 ACSL5 MMP12 CCL18 LAMB3 UBE2QL1 HOPX CAPNS2 FLRT3 EHF BCHE TFPI2 PSAT1 AQP3 TMEM178B ITGB6 FOXE1 SLC44A4 ALDH1A1 ERP27 CYP1B1 TCEAL2 FOLR1 FOXQ1 KRT13 TFF1 DSC3 TACSTD2 SPRR1A NFASC DDC CLDN1 FGF14 GTSF1 MUC1 NELL1 SYT13 ALDH3A1 TPRG1 CXCL13 DLX6 GPR87 PTPRZ1 ID4 DLGAP5 FBN2 KRT17 SCGN PKP1 CHI3L1 GJB2 CPS1 CXCL8 SPINK5 GREM1 CEMIP RARRES1 ADCYAP1 PTPRN2 CHL1 EEF1A2 MGST1 MAGEA11 NRXN1 CTSE MALL FGFR3 CYP24A1 MMP3 ISL1 DMRT2 TTR CLDN11 S100P SPINK1 NEUROD1 HGD GPRC5A ADH1B EPHA7 SNAP25 CEL PEBP4 GABRB3 TNFRSF17 KLK11 GHRH S100A14 AKR1C3 CALML3 MMP1 KRT14 PAK3 CEACAM6 NEFL ASB4 NRN1 TMEM178A IGF2BP3 PNMA8A NKX2-1 AGR3 SFTPC SERPINA3 SCEL FERMT1 SFTPD TOX3 SCGB3A1 ABCA13 RASSF6 WFDC2 KCNJ3 KCNMB2 NALF1 GPC3 TRPM8 GPX2 SPRR3 SLC7A2 HLA-DQA1 LTF SACK1B SLCO5A1 RET SOST TRIM29 TNC JCHAIN GDA MUC20 ITGA2 TENM2 SACK1C PTGS2 CXCL14 CFAP251 CHGB

Column: mmc2.xlsx-TableS6-Samples
Genes (855): SKA2 CAPZB ACO1 LMBRD1 KY TOR1AIP2 DDIT4L VMO1 ACSM3 POLD2 ADAM9 ATL3 HEXB SLC35D4 INAVA CARHSP1 TMEM132B GRIA2 ALS2 MT1F RNASE4 HTATSF1 PHYHIPL DACT2 DSCAML1 GABBR2 CHST2 CXCL16 COX11 SAMD4A BCL2 PROC PHACTR3 TDRD5 GRAMD2B CX3CL1 PALM3 BCAR1 MXD1 KCNK10 PCDH17 SLC39A5 GGT6 BASP1 NUDCD3 EHD3 TCERG1L KCNJ3 RCOR2 PI4K2B OXR1 PTGR1 TSPAN33 MT1M FLYWCH2 PRG2 TMEM53 HSH2D SMPDL3A WFDC3 SAA2 CDK16 SCPEP1 PLCL2 LAMA5 ERLN SHC4 METAP1D DIRAS3 ARPC5 NPR1 CTSA PLEKHG5 CTXND1 ADRA1B CDYL2 PLEKHG3 VPS41 DHCR24 COBLL1 GPSM1 SIPA1L2 EBF4 CAMSAP3 PPCS ASB4 JCAD RAMP1 TMEM108 CD99 PKDCC BRINP1 DOCK10 RDH11 APOH PLXNA1 CPXCR1 COQ5 PKLR PLPP5 MYT1L NRG1 CDH10 WSB2 SPOCD1 TNIK RAP2A SHB ZDHHC6 SLC7A14 COL9A3 EPHB2 MRAS ARHGEF26 COPB1 SPATA13 UBE2G2 CISH PLIN3 ZNF799 PPP1R2 SORBS3 VPS54 CXADR SLC39A10 SNX4 TTR PEX7 DPYSL3 PTPN3 NUMB ATOSB SGK2 MTMR2 EVPL GLTPD2 COQ10B LRP3 MTMR11 ACACB TLR5 SNCAIP PRSS8 MAP3K11 TBK1 NTF3 ARHGEF10L SNAP91 PRKCA TMEM86B NOL4 FAM171B CARD10 ITPR3 SV2A METTL14 BRSK1 SHTN1 PRKAA1 UGT2B15 GJB1 FUCA1 MYD88 LINC02798 JAG2 GLRX JHY RRP12 ANG ERBB2 ARHGEF40 MAST3 BNIP2 BRS3 EVPLL SH2D4A WNK4 PHETA1 NT5E POU5F1 RHO KCNJ1 GJD2 SHROOM3 TAGLN3 NSUN7 AMER1 C1GALT1 SLC2A1 ZDHHC24 HGD LRAT ST6GAL1 GABRR1 CYSTM1 RFC3 MOCOS HPSE TGDS ITPRID1 PPP1R17 RHBG REEP4 PICALM CRTC1 PDE8A SNAP25 LRRC4 TMPRSS13 TRPV6 MAP7D3 DHRS3 DCHS2 TUBB2B A1CF DDO MUC1 ROR2 CAMK2D OTP LDLRAP1 GPER1 ZBTB44 BORCS6 FMN2 ENTPD5 PMM1 CBFA2T2 LRRN1 GAK PLEKHG1 MAN2A1 SRRM4 SEPSECS DEPTOR PACSIN1 ANK3 CCDC150 SDC1 ETFB AP3S1 TKT PROX1 CDC25B RPN1 LRP12 CALD1 MTUS1 SLC8A1 PDE1B GRAMD2A MAPKAPK3 HS3ST6 SLFN13 ALDH2 VAV2 ORMDL2 SIX2 MTDH C2CD4B NOPCHAP1 ERICH3 SLCO3A1 PLA2G3 TCAIM ELL2 ARHGAP8 MAOA AGMAT SLC4A8 ACAA1 LGI2 GALNT12 SYAP1 SH3TC1 FERMT1 ARSJ HMGCS2 IPO4 TMEM150A CAPN2 ACAA2 EMC7 SOAT1 ARAF MMP7 AFF3 NBL1 RFX6 MYO5B STBD1 AQP3 MB BEST3 GLRB HIP1R EIF5A2 CAPN12 CNOT11 FZD9 EXPH5 EBAG9 GPAT3 HPR MAB21L4 LRRFIP1 PAM MYBPH KAT6B TLCD4 LIPE CEBPE ANGPTL3 SLC12A7 CAT CDON NDST1 JAGN1 C3 FCRLB SAMD11 MALL MAP7D2 PTP4A3 SCTR SERPINA6 CDO1 FZD7 SLC15A2 LRG1 SMIM19 LFNG FOXO6 GCNT4 EDA VANGL1 RPRM HOXB3 DLX3 PLEKHA7 SLC43A3 GC NPDC1 HYAL1 MFSD2A TIGD2 RIDA SMLR1 SLC25A23 FEV GLYATL3 P2RY2 TTLL6 RNF182 HEPACAM2 ADRA1D SCML1 TMCO5A CNTN1 TRAPPC4 RAB27A CYP2B6 SIRPA ASPH HPN CYP2C8 SLC26A6 TMEM132D FAM167A SOX2 SLC43A1 CAPN8 SLC35D3 IRX2 MAST2 NLGN4X CCDC88C PPP1CA HABP4 ZNF823 REXO1 USH1C SEC11C SLC45A3 SUZ12 TYRO3 NHERF1 MID1IP1 GSR UCHL1 TUBA1A GMDS COQ2 MUC13 SORCS3 LEMD1 CD63 FANCE PLCL1 VIL1 DNAJC22 NEFM KNOP1 HCN3 TMEM43 GYG2 AS3MT LLGL2 ASPHD2 GLYCTK VGLL1 ZDHHC2 MC2R CDH26 UGT2A3 KCTD9 MECOM ACOT4 F5 SLC9B1 SESN2 PRELID3A CEACAM1 MAP10 MAP2K3 SLITRK1 MCOLN3 TP53I13 PINLYP TMED5 ERBB3 STK26 SRPK2 CABP7 ROBO1 SORBS2 ZBTB12 SLC12A8 MT1G EID3 DNAH11 SERPINA10 TLDC2 LIMD1 SEMA4G PARM1 FUT5 MIA2 CRYM TXNDC11 PNMA6A PPP1R1A SLC35D2 EID1 TSNARE1 PBLD PCK1 MYCL SCAI MUC21 TRH TM4SF5 NFE2 DCAF12L2 MAMLD1 SLC6A6 FGFR3 HNF4A LPCAT1 FCGRT GAS2 NEFL SEMA6A COA3 RBM47 CRAT LOXL1 FAM131C ABHD15 SV2B F7 PAH NECTIN4 AUTS2 ENTPD2 KLHDC8A ELOVL6 SPATA20 TNNT3 PROKR2 SKIDA1 TMEM72 FCHO2 TRIM5 TRANK1 LIPH ADAMTS18 ZMYND15 GDF7 KRTAP29-1 GLB1 NANOS1 NAT16 SLC25A43 SLC23A2 HNF1A SYNGR4 ITGA10 PHLDA1 MGST1 TSPOAP1 C4BPB PTCHD4 ABR SERPINA1 SEZ6L ANKRD44 AIG1 SLC4A2 SMAD1 BEGAIN COX16 SUSD4 IQSEC2 PDZK1IP1 MYRF SCP2 TM4SF4 CBR1 ANKRD34C CDH17 BAIAP2L2 SERPINF2 PHLDB2 CDH16 RALGDS ACSS1 FLYWCH1 EFNA4 SCYL1 MPC1 PPFIA4 SLC38A4 GREB1 SNED1 IDH1 MYO1A MAT2B ARL14 KLHL29 LRCH3 PRTG CRYBA2 CPB2 SUOX SEPTIN8 SLC26A9 TDP2 TICAM1 CD9 PSORS1C1 TNR MST1R BACE1 GRIP1 POU2AF3 AMPH DPP9 RNF170 SLC37A4 ZBTB7C PGRMC1 TGIF1 GPR37 KLHL2 FUT6 AQP7 MT1E KIAA1217 PDZK1 ZNF443 MICALL1 PLCXD1 AP3M2 MEX3B FBXO17 DRD2 NKRF LXN NKX2-1 AXIN2 RFX5 ID4 JAZF1 PID1 LRCH1 PPP2R2B SFXN3 CDC42SE2 RNF183 MT1X GATA2 VWA5B2 ZNF488 CIT EEIG1 LRP11 JAG1 KRT19 TENM4 SMOC1 DOK4 UBQLN4 SLC16A4 VTN SLIT1 STK32C PLA1A SYT1 FNIP2 ERBB4 SIDT1 CDRT4 POC1B C5 CD200 CPAMD8 ZG16B GPHN SUCLG2 LRRTM2 PLPPR5 BICD1 CHGA CFI ASB13 PRR18 TMEM141 DUSP9 KCTD13 PRMT3 NDUFA10 LRRTM3 CA9 VTCN1 MYOZ1 TOP1 SLITRK6 GBE1 ST3GAL5 CACNA1F GRP ANKRD30B SMIM1 PPAN THSD7A RHOV BNIPL EPS8 FGFR4 LAMB1 SLC39A11 GHSR TFAP2C MAP2 WBP1 ACP7 TLK1 ESPL1 FOXA3 TMCC2 STS FFAR2 ASGR1 ATP1A2 MS4A8 GAL3ST1 GRIK3 MINDY4 PECR SYNE4 PLCG2 C2CD4D APBB2 CACNA1B NOS1 ASAH2B GRAMD1A NDRG2 BDH1 ITGB7 PLA2G4E CDC14B IL36R ZBP1 PRLR MUC4 GRB14 TREH MBIP FAM13A DHRS7B ASCL1 PRUNE2 ALPP IRX6 FGA GLB1L LYPD1 PITX1 MGAT4C B3GNT3 SLC25A37 CALCOCO2 TMEM140 SOWAHA PAK1 ALG14 SLC7A8 HECW2 WFDC1 STXBP5L TMEM74B IFNGR2 DUSP26 NYAP1 UTRN KLC1 PKIA AFMID RGS17 HTR3A FYN POLRMT TLCD1 PTK7 AKT2 GALNT7 BMPR1B ZFPM1 CLDN7 ZNF700 POU2AF1 ITGB5 GAS2L2 KDM1B SOCS6 CLUH TPBG TNFRSF1A MIGA2 SEMA3D ZNF69 KCNH3 CDK5R1 MNX1 CMTM8 TRPV4 ETV4 RDH5 AMOTL1 GGA2 GALE KIF5A CD44 ZNF286A PDE8B PJA1 HTR1D MTUS2 ABCD3 ROR1 TYK2 TFF1 GRIN2A CFAP61 ETV5 SMAD3 CPT1A EFHD2 ZC3H8 RTL6 THEM5 SLC44A3 FAM234B NT5C3A ALDH1A1 TTC39A LETM1 GRM8 LPL OVGP1 WNT7B DPP4 SCD CTAGE6 HOXB2 N4BP3 HP EPS8L3 ALCAM FSCN2 ZMIZ2 UXS1 SLC22A31 OCA2 PROCR MED11 RTL5 TNFRSF25 TSPAN12 RBPMS WFDC13 EFR3B FUT3 BLACAT1 CCKBR NFYB DRC7 FGB MARK1 MC5R ASPHD1 SCG2 GALNT17 CLIC1 CYFIP1 DUSP15 TMED6 TNFRSF21 KIF12 SOD3 GPR150 ORAI3 PACC1 KLHL5 KCTD12 SLC6A16 UMODL1 IL20RA TBX1 CDK18 ADGRF3 SLC27A3 EPHA1 CHD7 CNKSR2 MCTP1 RGS12 PRRT1B CFL1 TMEM45B CDHR2 KRT7 RDH12

Column: mmc2.xlsx-TableS8-Samples
Genes (331): RRAGB PDHB AKT2 EPM2AIP1 PJA2 IPO4 ABHD10 KCNJ14 CYB5R4 DKK3 SMARCA1 KLHDC7A DAGLB PCMT1 PLCB3 RAB2B RILPL1 SIRT2 CTNS CCDC90B GFM2 USP51 LNPEP ELAC1 HBS1L MTMR2 NOP2 LPL MSANTD4 PPP1R21 HAGH JAZF1 CAMKK2 APBA3 MAP7D2 PFKL SLC8B1 GSDMB ZNF316 LBR SGCB DPH3 TERF2IP CNOT7 CHEK2 ARL14EP MOGS GCNT3 KIF18B DIRAS3 SERHL2 DHX33 NRM PLCB4 SERINC2 TPD52 POLD1 ZNF282 RTN1 SYNGR4 FOXM1 MNMIP1 ARHGEF9 TCP10L MAGEH1 KCNK6 TCF3 GNB1L CALM1 TEX22 DMPK GIN1 PEX7 HSH2D NPRL3 TRPV1 XYLT2 WDR48 MAP3K7 ACSS1 POLR2K STAC3 TTYH3 ERCC6L2 BICRA STXBP5L RAB6A KCNF1 RRBP1 TICRR SUV39H2 ALDH16A1 ARHGAP12 FGF14 ZMYND11 MYBBP1A SHOC2 EPHA1 ANO8 IL17RB DTX2 TBCA MYO19 CETN3 SLC35D3 GDF9 CYTH2 TYK2 ACTR8 UBE2E1 EID3 ZNF865 SPAG5 SH2D4A ARL3 AKTIP MGRN1 MET MYO9B FIG4 SCFD1 HMG20B TACC3 CSDC2 PPP1R13L GTPBP6 NKIRAS1 DHX34 SNAPC4 TSG101 GDPD5 FAR1 CDC20 CDH26 PALS1 IL20RA COPS4 UBALD1 GPR37 ADRB1 POLE QRICH2 TCEAL7 FBXL19 PNPLA8 FHL3 CLN3 GHSR ZNF783 DNAJC6 ZDHHC1 BATF2 HIGD1A FAM171B USP3 RTN4IP1 ALPK1 RABL3 GRAMD4 TSNARE1 CATSPERE IRF7 DDX25 UCHL1 SLC25A32 PAIP2 RHBDF2 CWF19L2 PLCXD1 TONSL PRR5 EHMT1 MAOB AKAIN1 SAP18 ZNF581 ATP8A2 ENPP5 ATP13A1 TPCN1 MBOAT1 SAMD10 TOPORS PLXNA1 LRCH2 TRMT1 TAGLN3 MKRN2 DDX50 FBXO3 RAD17 TMC4 HASPIN DIS3 RIMBP2 CRYBG2 IDUA SLC5A6 FBXL17 TP53 C2CD2 MYO5C MXI1 KRT19 PDS5B WBP4 METTL15 KIF3A MPST DYNC1LI1 PFN2 REXO1 PABPC4 SLC12A9 PLAG1 ZNF25 DCAF12L2 CD164 KCTD9 MAN2B1 PRKD2 KAZALD1 CAD BTBD10 NECAP1 TC2N HPS5 CENPI ZNF385C CAMTA1 KDM2B PNMA1 FAAP100 EIF4G2 ZBTB14 DPP9 POLE4 SLC23A3 SLC38A1 WDR41 ZNF205 IQGAP3 DEF6 RAP2A NAP1L5 RNASET2 ISG20 WDR7 MRAS NEBL ZNF598 UBQLN1 PHETA1 PARP10 PLK1 ST18 TMEM259 ORAI1 COPB1 BAIAP2L2 RECQL4 PAK3 NDUFC2 PSMD6 TTC8 KIFC1 RCC1 GRB7 EAF1 KBTBD6 ZFR RNPEPL1 TAPBP CAPN7 FBXL2 CTU1 TTC31 PUS1 HOMER3 MEX3D ATP6V1B2 TERT TMF1 MYBL2 ORC3 SARAF PAFAH1B2 SERINC1 C1QTNF6 DDB1 RFX1 SPNS1 SYP TMCO4 CATSPERB IRAK1 HABP2 ABHD6 GTF2H5 BEX4 WDR62 SAMD8 MICALL1 PAAF1 FAM169A MAP7 DDHD2 ZNF384 TRIM45 ZNF628 ASB4 LMF2 TMEM126B TMEM232 RAD21 ZDHHC2 WIZ TUSC1 TSC22D1 USP12 LDLRAP1 LYRM2 SNAP91 KBTBD3 TRIM23 PAK1 TRAPPC6B UBE3A ITM2B METAP1D OXCT1
